Source: Rummagene, which extracts columns of genes from supplementary tables. Genes are given as human symbols even where the study used another organism, and not in the table's order.

Genes (158): ABCF1, ADA2, ADAMTS1, ALLC, ARV1, ATP10A, ATP10B, ATP13A3, ATR, C2orf78, C3AR1, C4B, C4B_2, CACNA1D, CCDC91, CCKBR, CCP110, CD244, CDC5L, CDH13, CDKL4, CNGA2, COBL, CPLX2, CSMD1, CSMD3, CYP1A2, CYYR1, DCHS2, DENND4C, DNAH11, DNAJC12, DNAJC6, DNHD1, DOCK4, DST, DYNC2H1, ECPAS, EGF, EIF3G, ELAPOR2, ELOVL3, ERC2, FAM111A, FAT4, FIS1, FN1, FSIP2, GABBR1, GABRA5, GABRG1, GAL3ST3, GALNT15, GARIN5B, GDNF, GOT1, GPLD1, GSTM5, HELB, HSPA9, IGSF10, IL17RA, IRAK3, ITK, ITPRIP, IVNS1ABP, JPH2, KALRN, KCNH5, KIAA1217, LAIR2, LMF2, LRCH4, LRP1B, MAS1L, MEI1, MPP4, MTNR1B, MYO7B, NAGLU, NANOS3, NARS2, NIM1K, NLRP14, NMBR, NR2E1, NSFL1C, NUFIP2, NUP133, OR10Q1, OR5B3, OR5T3, OR8A1, PCDH1, PCDHA5, PCDHA8, PCDHB6, PCLO, PCSK2, PLXDC1, POFUT3, POM121L12, POMGNT2, POMK, PPM1E, PRODH2, PRR5, PTCHD4, RBM12, RFPL2, RGS14, RNF216, RTN4, RUNX1T1, SCCPDH, SELE, SELP, SETD1A, SHISA9, SLC1A6, SLC25A31, SLC25A35, SLC25A4, SLC5A7, SLC7A5, SLFN14, SMARCE1, SMG1, SMOX, SNRPB, SNTG2, SNX14, SPEM2, SPEN, SPTBN4, SRGAP3, SUPT3H, TAS1R2, TBL1X, TERT, TLCD4, TLR9, TMEM131L, TMEM260, TMPRSS3, TRIM66, TWIST2, UBP1, WDR87, WIPF2, ZBTB7A, ZFP37, ZNF264, ZNF408, ZNF483, ZNF668, ZNF8, ZYG11A
Column: 12920_2017_285_MOESM5_ESM.xlsx-function_table-ID
Caption: The 3**5**  Function annotation tables of 160 mutated genes, including Interpro, Gene Ontology (GO), KEGG pathway, Online Mendelian Inheritance in Man (OMIM) according to the DAVID Bioinformatics Resources. (XLSX 57 kb)

Genes (13): CSMD1, DYNC2H1, FN1, IGSF10, LRP1B, MPP4, MTNR1B, POMGNT2, PRODH2, SLC5A7, SMARCE1, SNTG2, SPEN
Column: 12920_2017_285_MOESM2_ESM.docx-1-Gene
Caption: conducted at a mean depth of 161×. Across all six regions of the tumor, 1**2**  Supplementary Table S1, S2, S3. (DOCX 23.5 kb)

Genes (8): ATR, CACNA1D, FAT4, ITK, RUNX1T1, SMARCE1, SPEN, SRGAP3
Column: 12920_2017_285_MOESM2_ESM.docx-2-Gene
Caption: conducted at a mean depth of 161×. Across all six regions of the tumor, 1**2**  Supplementary Table S1, S2, S3. (DOCX 23.5 kb)

Genes (477): ABCA1, ABCA12, ABCA5, ABCC8, ABCF1, ABHD16A, ACSL4, ACTB, ACTR1B, ADA2, ADAM17, ADAMTS1, ADARB2, ADGRD1, AFF3, AIF1, AIFM3, AKAP9, ALLC, AMDHD1, ANKS1A, ANO2, ANO3, ANO7, AP1B1, AP3M2, APAF1, APLP1, APOH, ARHGAP9, ARHGEF38, ARHGEF4, ARIH1, ARL8B, ARNT2, ARV1, ATP10A, ATP10B, ATP13A3, ATP1B1, ATP6V0A4, ATP6V1G3, ATP8A2, ATP9B, ATR, BAG6, BBS4, BCAS3, BFSP1, BIN1, BLTP2, BPIFB1, BRCA1, C11orf87, C2orf78, C3AR1, CACNA1D, CADM4, CAMK2A, CAMSAP3, CAMTA1, CAPN3, CARHSP1, CASP8, CCDC88A, CCDC91, CCDC93, CCKBR, CCL1, CCN5, CCP110, CD244, CD247, CDC42BPA, CDC5L, CDH13, CDH4, CDKL4, CDKL5, CHM, CHRND, CHST11, CIAO3, CLEC18B, CNGA2, COBL, COL15A1, COL4A1, COL5A3, COPS8, COQ3, CPLANE1, CPLX2, CPNE3, CPNE4, CPS1, CPSF7, CSMD1, CSMD2, CSMD3, CTH, CTNND2, CYP1A2, CYYR1, DARS2, DCC, DCHS2, DENND2C, DENND4C, DGKH, DHX35, DIP2A, DIP2C, DNAH10, DNAH11, DNAH6, DNAJB12, DNAJC12, DNAJC6, DNHD1, DOCK4, DOLPP1, DST, DTNB, DYNC2H1, E2F6, ECPAS, EGF, EIF2AK3, EIF2B3, EIF3G, ELAPOR2, ELOVL3, ELOVL5, EPB41L2, EPS15L1, ERC2, ETV3L, FAM111A, FAT4, FBXO47, FHIP1A, FIS1, FLNA, FN1, FOSL2, FRY, FSIP2, FSTL5, FTO, G3BP1, GABBR1, GABRA5, GABRG1, GABRG3, GAL3ST3, GALNT15, GARIN5B, GCN1, GDNF, GOT1, GPLD1, GPR158, GRAMD2A, GSDMA, GSTCD, GSTM5, HELB, HGF, HHIPL1, HLA-DRB1, HMGXB3, HNF4A, HSPA9, HYDIN, IGSF10, IL17RA, IL6R, INO80C, IRAK3, ITGA11, ITK, ITPRIP, IVNS1ABP, JAKMIP3, JPH2, KALRN, KCNA2, KCNH5, KCNIP3, KCNMA1, KCNT1, KCNU1, KDM5B, KIAA1217, KIF15, KIF22, KIF5C, KIFAP3, KIRREL1, KLF12, KLHDC10, KNTC1, KPNA3, KPNA6, LAIR2, LAMA1, LGALS2, LIX1L, LMF2, LPAR3, LRCH4, LRP1B, LRPAP1, LSG1, MAGED2, MAP3K5, MAP4K1, MAP4K4, MAPK12, MARK2, MAS1L, MASTL, MATN4, MEAF6, MED1, MEI1, MFN2, MFSD11, MIPEP, MMP16, MMP2, MMRN2, MPP2, MPP4, MROH2B, MROH5, MRPL16, MTNR1B, MUC2, MUC4, MYH2, MYO16, MYO5B, MYO7B, NAGLU, NANOS3, NAPG, NARS2, NCKIPSD, NDUFA9, NDUFAF3, NEB, NELL1, NFE2L3, NHERF2, NIM1K, NLRP14, NMBR, NME8, NOL4, NPAS2, NR2E1, NRXN3, NSF, NSFL1C, NUFIP2, NUP107, NUP133, NUP98, OBSL1, OPCML, OR10Q1, OR2B2, OR2V2, OR5B3, OR5T3, OR8A1, OTOGL, P2RX2, PAPOLG, PCDH1, PCDHA5, PCDHA8, PCDHB12, PCDHB6, PCDHB7, PCDHGA6, PCDHGB2, PCLO, PCSK2, PDE7B, PDIA5, PER1, PGM2L1, PHC3, PHF21A, PITRM1, PLCE1, PLEKHD1, PLPPR4, PLS3, PLXDC1, POC1B, POFUT3, POLR3F, POM121L12, POMGNT2, POMK, POSTN, PPEF1, PPFIA4, PPM1E, PPM1L, PRKD3, PRKDC, PRL, PRODH2, PROSER3, PRPF8, PRR5, PRUNE2, PSMB2, PSME3, PSTK, PTCHD4, PTPRF, PTPRN2, PXK, PZP, RAB3C, RALGPS1, RARRES2, RASSF2, RBFOX1, RBFOX3, RBM12, RBM23, RBMS2, RCC1, RETREG1, RFC2, RFPL2, RGS14, RIC3, RIMS2, RNF216, RPS6KA2, RRBP1, RSBN1L, RSPH14, RSPO3, RTN4, RUNX1T1, SAMD13, SASH1, SCCPDH, SCN2A, SCNN1B, SEC24A, SELE, SELP, SEPTIN10, SERPINA1, SERTAD4, SETD1A, SEZ6L, SFMBT2, SGK1, SHISA9, SLC1A3, SLC1A6, SLC22A25, SLC25A27, SLC25A31, SLC25A35, SLC25A4, SLC2A1, SLC5A7, SLC7A3, SLC7A5, SLCO1A2, SLFN14, SMARCD2, SMARCE1, SMG1, SMOX, SNRPB, SNTG2, SNW1, SNX14, SP100, SPEM2, SPEN, SPHKAP, SPTBN4, SRCAP, SRGAP3, STAB1, STAU2, STK17B, SUPT3H, SYN3, SZT2, TAS1R2, TAS2R16, TBC1D14, TBC1D4, TBL1X, TCF20, TDRD12, TENM1, TENM4, TERT, TLCD4, TLL2, TLR5, TLR9, TMEM131L, TMEM190, TMEM234, TMEM260, TMPO, TMPRSS3, TMPRSS7, TMTC3, TNS1, TP53AIP1, TP73, TPO, TRAF3, TRIM66, TRIOBP, TRPC5, TRPM5, TSC22D4, TTC38, TTC5, TTN, TUBGCP2, TWIST2, UBP1, UBR5, USP9X, UTRN, VCF1, VIRMA, VNN2, VPS33B, VPS37A, VRK3, VSTM4, VWA8, WASF3, WASL, WDR75, WDR87, WIPF2, XPOT, ZBTB7A, ZCRB1, ZDHHC4, ZFC3H1, ZFHX4, ZFP37, ZFYVE26, ZNF175, ZNF264, ZNF335, ZNF408, ZNF430, ZNF462, ZNF483, ZNF668, ZNF764, ZNF8, ZYG11A
Column: 12920_2017_285_MOESM1_ESM.xlsx-gastriccancer_somatic_mutations-Gene_name
Caption: was performed on tumor genomic DNA obtained from a patient with gastric carcinoma (Fig. **1**)  List of simple somatic mutations across all six regions of the tumor, including SNVs and small INDELs. (XLSX 123 kb)

Genes (458): ABCA1, ABCA12, ABCA5, ABCC8, ABCF1, ACSL4, ACTB, ACTR1B, ADA2, ADAM17, ADAMTS1, ADARB2, ADGRD1, AFF3, AIF1, AIFM3, AKAP9, ALLC, AMDHD1, ANKRD36C, ANKS1A, ANO2, ANO3, ANO7, AP1B1, AP3M2, APAF1, APLP1, APOH, ARHGAP9, ARHGEF38, ARHGEF4, ARIH1, ARV1, ATP10A, ATP10B, ATP13A3, ATP1B1, ATP6V0A4, ATP6V1G3, ATP8A2, ATP9B, ATR, BAG6, BBS4, BFSP1, BIN1, BLTP2, BPIFB1, BRCA1, C11orf87, C2orf78, C3AR1, C4B, C4orf54, CACNA1D, CADM4, CAMK2A, CAMSAP3, CAMTA1, CARHSP1, CASP8, CCDC88A, CCDC91, CCKBR, CCL1, CCP110, CD244, CD247, CDC42BPA, CDC5L, CDH13, CDH4, CDKL4, CDKL5, CHM, CHRND, CHST11, CIAO3, CLEC18B, CNGA2, COBL, COL15A1, COL4A1, COL5A3, COPS8, COQ3, CPLANE1, CPLX2, CPNE3, CPNE4, CPS1, CPSF7, CSMD1, CSMD2, CSMD3, CTH, CTNND2, CYP1A2, CYYR1, DARS2, DCC, DCHS2, DENND2C, DENND4C, DGKH, DHX35, DIP2A, DIP2C, DISC1, DNAH10, DNAH11, DNAH6, DNAJB12, DNAJC12, DNAJC6, DNHD1, DOCK4, DOLPP1, DST, DTNB, DYNC2H1, E2F6, ECPAS, EGF, EIF2AK3, EIF2B3, EIF3G, ELAPOR2, ELOVL3, ELOVL5, EPB41L2, EPDR1, EPS15L1, ERC2, ETV3L, FAM111A, FAT4, FBXO47, FHIP1A, FIS1, FLNA, FN1, FOSL2, FRY, FSIP2, FSTL5, FTO, G3BP1, GABBR1, GABRA5, GABRG1, GAL3ST3, GALNT15, GCN1, GDNF, GOT1, GPLD1, GPR158, GRAMD2A, GSDMA, GSTM5, HELB, HGF, HHIPL1, HLA-DRB1, HMGXB3, HNF4A, HSPA9, HYDIN, IGSF10, IL17RA, IL6R, IRAK3, ITGA11, ITK, ITPRIP, IVNS1ABP, JAKMIP3, JPH2, KALRN, KCNA2, KCNH5, KCNIP3, KCNMA1, KCNT1, KCNU1, KDM5B, KIAA1217, KIF15, KIF22, KIF5C, KIFAP3, KIRREL1, KLF12, KLHDC10, KNTC1, KPNA3, KPNA6, LAIR2, LAMA1, LGALS2, LMF2, LPAR3, LRCH4, LRP1B, LRPAP1, LSG1, MAGED2, MAP3K5, MAP4K4, MAPK12, MARK2, MAS1L, MASTL, MATN4, MEAF6, MED1, MEI1, MFN2, MFSD11, MIPEP, MMP2, MMRN2, MPP2, MPP4, MROH2B, MRPL16, MTNR1B, MUC2, MUC4, MYH2, MYO16, MYO5B, MYO7B, NAGLU, NANOS3, NAPG, NARS2, NCKIPSD, NDUFA9, NDUFAF3, NEB, NELL1, NFE2L3, NHERF2, NIM1K, NLRP14, NMBR, NME8, NOL4, NPAS2, NR2E1, NRXN3, NSF, NSFL1C, NUFIP2, NUP107, NUP133, NUP98, OBSL1, OPCML, OR10Q1, OR2B2, OR2V2, OR4C5, OR5B3, OR5T3, OR8A1, OTOGL, P2RX2, PALS2, PAPOLG, PCDH1, PCDHA5, PCDHA8, PCDHB12, PCDHB6, PCDHB7, PCDHGA6, PCDHGB2, PCLO, PCSK2, PDE4DIP, PDE7B, PDIA5, PER1, PGM2L1, PHC3, PHF21A, PLCE1, PLEKHD1, PLPPR4, PLS3, PLXDC1, POFUT3, POLR3F, POM121L12, POMGNT2, POMK, POSTN, PPEF1, PPFIA4, PPM1E, PPM1L, PRKD3, PRKDC, PRODH2, PROSER3, PRPF8, PRR5, PRUNE2, PSMB2, PSME3, PSTK, PTCHD4, PTPRF, PTPRN2, PXK, PZP, RAB3C, RALGPS1, RARRES2, RASSF2, RBFOX1, RBFOX3, RBM12, RBM23, RBMS2, RCC1, RETREG1, RFC2, RFPL2, RGS14, RIC3, RIMS2, RNF216, RPS6KA2, RRBP1, RSBN1L, RSPH14, RSPO3, RTN4, RUNX1T1, SASH1, SCCPDH, SCN2A, SCNN1B, SEC24A, SELE, SELP, SEPTIN10, SERPINA1, SERTAD4, SETD1A, SEZ6L, SFMBT2, SGK1, SHISA9, SLC1A3, SLC1A6, SLC25A27, SLC25A31, SLC25A35, SLC25A4, SLC5A7, SLC7A3, SLC7A5, SLCO1A2, SLFN14, SMARCD2, SMARCE1, SMG1, SMOX, SNRPB, SNTG2, SNX14, SP100, SPEM2, SPEN, SPHKAP, SPTBN4, SRCAP, SRGAP2B, SRGAP3, STAB1, STAU2, STK17B, SUPT3H, SYN3, SZT2, TAS1R2, TAS2R16, TBC1D14, TBC1D4, TBL1X, TCF20, TDRD12, TENM1, TENM4, TERT, TLCD4, TLL2, TLR5, TMEM131L, TMEM190, TMEM234, TMEM260, TMPO, TMPRSS3, TMPRSS7, TMTC3, TNS1, TP53AIP1, TP73, TPO, TRAF3, TRIM66, TRPC5, TRPM5, TSC22D4, TTC38, TTC5, TTN, TUBGCP2, TWIST2, UBP1, UBR5, USP9X, UTRN, VIRMA, VNN2, VPS33B, VPS37A, VRK3, VSTM4, VWA8, WASF3, WASL, WDR75, WDR87, WIPF2, XPOT, ZBTB7A, ZFHX4, ZFP37, ZFYVE26, ZNF175, ZNF264, ZNF335, ZNF408, ZNF430, ZNF462, ZNF483, ZNF530, ZNF577, ZNF668, ZYG11A
Column: 12920_2017_285_MOESM1_ESM.xlsx-gastriccancer_somatic_mutations-Gene_ID

Paper: PMC5520061
